Source: Rummagene, which extracts columns of genes from supplementary tables. Genes are given as human symbols even where the study used another organism, and not in the table's order.

Genes (10): AFP ALB CD34 CD44 KIT KRT19 KRT7 LIF PROM1 SPP1
Column: ijo-44-04-1015.nxml--Abbreviation
Caption: However, many other stem cell, hepatic and cholangiocytic markers are used to characterize LPCs (**Table I**)  Selection of LPC markers and their potential role in hepatocarcinogenesisCK7CK19ALBOPNOCT4/Pou5f1AFPLIFSox 9CD133CD34CD44CD56/NCAMCD117

Paper: PMC3977811
